Gene lists read by software from the paper's tables and supplementary files (Rummagene). Names were converted to human gene symbols, whatever the organism studied; row order is not kept.

Genes (157): ACER2, ADRA2C, AFAP1L2, AGPAT4, ANKRD1, AOC3, APBA1, ARFGEF3, C11orf96, C17orf107, C2CD4B, C3orf52, CA5B, CACNA2D3, CADM2, CASP1, CBARP, CCDC81, CCL21, CCL4, CCL5, CCNE1, CD83, CDCA7, CETP, CFB, CGAS, CGNL1, CHST15, CLIC2, CLIC6, CLIP2, CPXM2, CX3CL1, CXCL1, CYP26B1, DBNDD1, DDN, DDX3Y, DENND1C, DNAH14, DNER, EIF1AY, ETNPPL, EYA2, FAIM2, FAM110A, FERMT3, FES, FMNL1, FMO5, FOSB, FOXF1, GATA5, GBP5, GCLM, GJC2, GPRC5A, GRIK2, GSDMC, GSN, GZMB, H1-2, HOPX, HS6ST3, IFFO2, IGFBP3, IHO1, IL2RG, IL32, JPH1, KCND1, KCNE4, KDM5D, KDM6A, LAG3, LAMA1, LRRC15, LRRC38, LRRC4B, LRRC7, MAP3K11, MAPK13, MBNL3, MMRN1, MRGPRF, MSX1, MTMR11, MYL4, NBL1, NFKBIA, NLGN4Y, NPC1L1, NR2F1, NTRK2, NUDT4, PABPC4L, PARD6G, PARVG, PCNX2, PLPPR4, PRKX, PRLR, PROK1, PRR29, PTGES, PTPN7, RAD9B, REPS2, RGS16, RPS4Y1, SAMD11, SHOX2, SHROOM1, SIDT1, SIRAL1, SLC19A3, SLC24A3, SLC25A21, SLC51B, SLC9A9, SLIT3, SOD3, SPESP1, SPN, ST3GAL6, STAB2, STEAP2, TAL1, TCF21, TF, TGFA, THY1, TMEM132C, TMEM200C, TMEM59L, TMEM70, TMSB4Y, TNFAIP2, TNFAIP3, TNFRSF10A, TNFRSF10D, TNFRSF11B, TNFRSF4, TREM1, TRIM58, TRPM2, TXNRD1, USP9Y, UTY, VCAM1, WWC1, ZC3H12A, ZFX, ZFY, ZNF331, ZNF467
Column: pone.0183874.s002.xlsx-Sheet1-Unnamed_1
Caption: genes were up regulated in females and 54 genes were up regulated in males (**S2 Table**)  Differentially expressed genes between male and female heart samples (include all samples).(XLSX)  Click here for additional data file

Paper: PMC5574577
